Source: Rummagene, which extracts columns of genes from supplementary tables. Genes are given as human symbols even where the study used another organism, and not in the table's order.

Genes (5): TBP, TEAD1, TEAD2, TEAD3, TEAD4
Column: BPA-35-e70021-s001.xlsx-Table_S4-Gene

Genes (384): AASDHPPT, ABHD13, ACAT2, ACSL4, ACVR2B, ADCY6, ADGRE5, AGPAT4, AHCTF1, ALDH7A1, ANKRD46, ANO6, ANXA1, APBB2, ARFIP1, ARHGAP18, ARL4C, ARL8A, ARMCX2, ASPH, ATP11A, ATP1B1, ATXN1, AVL9, B4GALT3, BACH1, BAZ2A, BCAT1, BMPR2, BTBD3, BTG2, BZW1, C19orf12, C6orf120, C6orf62, CACNA2D1, CALD1, CAMK2N1, CBFB, CD2AP, CDC14B, CDC34, CDC42, CDC50A, CDH4, CDK2AP1, CEND1, CEP170, CHD1, CHST12, CLOCK, CMTM4, CNEP1R1, CNN2, CNN3, CNOT6, COL4A2, COL5A2, COMMD8, CPEB4, CREBRF, CRIM1, CSF1, CTXN1, CXorf38, CYB561, CYB5R3, DAB2IP, DCBLD2, DCP2, DDIT4, DDX21, DDX54, DESI1, DHCR7, DIPK1A, DMXL1, DNAL1, DPYSL2, DTNA, DYNC1LI2, DZIP1, E2F7, EEF2K, EFNB1, EIF4EBP2, ELN, ELOVL5, EMD, ENTPD4, ENTPD6, EPDR1, ERAP1, ERO1A, ERRFI1, ETNK1, ETS1, FABP7, FADS2, FAM135A, FASN, FBXL19, FDFT1, FEZ1, FGFBP3, FIBIN, FIGNL1, FKBP5, FNBP1, FNDC3A, FOS, FOSB, FOXN3, FRMD4B, FSCN1, FTL, FUBP1, GK5, GMCL1, GPCPD1, GXYLT1, GXYLT2, HEG1, HGSNAT, HMGCR, HMOX1, HMOX2, HNRNPA0, HNRNPUL1, HOXA3, IDH1, IFIT2, IFT74, IGSF8, IL17RA, INSIG1, ITGB1, ITGB8, ITSN2, KCNMA1, KIAA1191, KIF3C, KITLG, KLF3, KLHDC10, KLHL28, LAPTM4B, LDLR, LMCD1, LMLN, LNPEP, LPCAT3, LPIN1, LRP12, LRP5, LRP8, LRRC58, LSS, MAP2K4, MAPK1, MBNL1, MBNL2, MED12L, MED19, MEF2A, MIDN, MIER1, MIGA1, MLX, MORF4L2, MRPL19, MRPS33, MRS2, MSMO1, MTLN, MTMR2, MTMR9, MVD, MVK, MYADM, MYL12A, N4BP2, NACC2, NDUFB5, NECAP1, NECTIN1, NEK7, NFIA, NID2, NIPA1, NIPAL3, NOLC1, NQO1, NR2C2, NSDHL, OCRL, OGA, OLFML2A, ORAI3, OTUD4, OXSR1, PDCD6IP, PDF, PDS5A, PDSS2, PHF10, PHLPP2, PIP4K2B, PIP5K1C, PIR, PITPNA, PLAGL2, PLAT, PLEKHA8, PLEKHM3, PLXNA1, PMP22, PNPLA3, POC1B, PODXL, POLE3, POLR3F, POLR3G, POM121, POM121C, PPIP5K2, PPP1R14C, PPP1R2, PRKAA2, PRKACA, PRKAG2, PSKH1, PSMB2, PSMD10, PSME3, PTAR1, PTBP3, PTPN1, PURB, PYM1, R3HDM4, RAB8B, RAP1B, RAP2C, RAPGEF6, RARG, RASA1, RASA2, RBAK, RBM47, RBM7, RCOR1, REEP1, REEP5, REXO1, RFK, RHOQ, RHPN2, RNF128, RNF217, RORB, RPL7L1, RPS6KA3, RSAD2, RTF1, RTL8C, S1PR3, SACM1L, SAT1, SCD, SCML2, SDAD1, SERBP1, SERINC3, SERPINE2, SERTAD2, SESN3, SFT2D2, SFXN3, SGK1, SGPL1, SGTB, SH3BP4, SIAE, SIX4, SKAP2, SLC17A5, SLC23A2, SLC25A44, SLC30A7, SLC35A3, SLC35B4, SLC4A7, SLC6A6, SLC9A6, SLK, SMAD9, SMARCD1, SMIM13, SMIM15, SNN, SNX12, SNX30, SOD2, SPATA2, SPCS3, SPTY2D1, SREBF1, SRP9, SSH2, SSR1, ST3GAL1, STARD7, STK32A, STK38L, STRN, STT3B, STX17, STX3, STYX, SWAP70, SYNRG, SYT11, TBC1D9, TEAD3, TFAM, TFAP2C, TM7SF2, TM9SF3, TMEM167B, TMEM181, TMEM245, TMEM43, TMEM64, TMEM87B, TMOD2, TMTC4, TNFRSF10B, TNFRSF12A, TNFRSF19, TNFSF12, TNRC6A, TOB1, TPRG1L, TRIB1, TRIM14, TRPS1, TSC22D2, TSPAN3, TSPAN9, TTC3, TTC33, TTC39B, TTLL12, TWF1, ULK2, UNC119, URM1, VAPB, VASP, VPS36, WASL, WDR90, WSB2, WWTR1, XIAP, YTHDF3, ZBTB26, ZBTB37, ZBTB7B, ZC3H18, ZFP36L2, ZNF100, ZNF107, ZNF264, ZNF281, ZNF397, ZNF43, ZNF433, ZNF506, ZNF678, ZNF700, ZNF83, ZNRF1
Column: BPA-35-e70021-s001.xlsx-Table_S5-Symbol

Paper: PMC12488254
